Paper: PMC6018494
Gene lists read by software from the paper's tables and supplementary files (Rummagene). Names were converted to human gene symbols, whatever the organism studied; row order is not kept.

Column: fphys-09-00587.nxml--Marker
Caption: protein pentraxin-3 (PTX3), which act as an antiangiogenic factor by binding to fibroblast growth factor-**2**  Markers of inflammation and immune activation in SSc-PAH patientsIFNIP-10ET-1IL-6IL-12p70TNF-αCXCL-4IL-13IL-5IL-8IL-12GDF-15TIMP-4PTX3OPN
Genes (9): IFNA1, IL6, GDF15, IL13, IL5, SPP1, TIMP4, PTX3, CXCL10
